Paper: PMC8302644
Gene lists read by software from the paper's tables and supplementary files (Rummagene). Names were converted to human gene symbols, whatever the organism studied; row order is not kept.

Column: 41467_2021_24741_MOESM2_ESM.xlsx-Sheet1-Protein; 41467_2021_24741_MOESM2_ESM.xlsx-Sheet2-Protein
Caption: the potential intrinsic flexibility of cross-intron prespliceosomes44, we decided to assemble a U2-containing cross-exon complex**1**  Supplementary Dataset 1
Genes (138): SF3B1 TOE1 PRPF6 XAB2 RSRC2 EXOSC10 HNRNPA3 SF3B2 RBM25 AQR PRPF40A HNRNPA2B1 SNRPF U2AF2 ZC3HAV1 RBM42 LSM6 U2SURP NSUN5 SRSF11 SART1 SNRPA DDX5 IGF2BP3 SNRPD1 PAXBP1 SON SNRPB DHX36 SF1 DHX9 RBM39 PRP4K SRSF2 LUC7L2 SRSF9 HNRNPA1 SREK1 PRPF8 ACIN1 HTATSF1 PRPF4 EXOSC7 SUGP1 DNAJC8 MTREX SNRNP40 RBM4 EXOSC2 SNRPE UBA52 PCBP1 YBX3 CIRBP SNRNP200 GEMIN5 HNRNPA0 PCBP2 DHX15 SNRPA1 SAP18 SF3B3 SF3A2 SRSF10 SRSF4 ISY1 CTNNBL1 RBMX SMU1 RBM7 SYNCRIP PHF5A HNRNPAB HNRNPUL1 NUMA1 TRA2B CD2BP2 HNRNPL RBM10 SRSF1 SNRPD3 ZCCHC8 SRSF7 SRSF3 DDX23 HELZ2 DDX46 DDX42 YBX1 NXF1 IGF2BP1 SNRPD2 MSI2 SF3B6 EXOSC9 IGF2BP2 EXOSC6 SRSF6 LUC7L SNRPB2 MOV10 ALYREF PRPF19 PURA EFTUD2 SF3A1 SNRNP70 CCAR2 HNRNPD SF3B5 ZC3H18 SF3B4 SNRPC PUF60 TRIM56 EXOSC5 DDX17 HNRNPU HSPB1 RBM5 TRA2A HNRNPH1 HNRNPM U2AF1 USP39 PABPC1 RNPS1 LUC7L3 LSM2 CDK11B ZNF207 PRPF31 SF3A3 PRPF3 SNRPG EXOSC4 HNRNPR SRSF5

Column: 41467_2021_24741_MOESM2_ESM.xlsx-Sheet1-Alternative_name; 41467_2021_24741_MOESM2_ESM.xlsx-Sheet2-Alternative_name
Caption: the potential intrinsic flexibility of cross-intron prespliceosomes44, we decided to assemble a U2-containing cross-exon complex**1**  Supplementary Dataset 1
Genes (27): SUGP1 SNRPD3 SREK1 SNRPA RBM25 DDX42 DDX19B SNRPE TRA2A SNRPD1 SF3B5 DNAJC8 SNRNP70 SNRPG SNRPB SF3B4 RBM39 PHF5A U2SURP SF3B3 SNRPF U2AF2 U2AF1 SF3A3 SF3B1 SNRPD2 SF3A2
